Paper: PMC10423750 (part 4 of 5)
Source: Rummagene, which extracts columns of genes from supplementary tables. Genes are given as human symbols even where the study used another organism, and not in the table's order.

Column: NIHMS1878882-supplement-2.xlsx-Sheet1-Unnamed_1
Caption: of genes that were significantly changed in both datasets (n = 41) (Figures S6A–S6C; **Table S9**)
Genes (515): BCAT2, ANKRD1, UQCC1, PCCA, CALR, CRYZ, TIMP1, CAMK2B, GANAB, CARHSP1, A2M, HSPA12A, RASIP1, NUCLEOLIN, DLST, BSG, CAP1, FUS, DBT, NDRG1, VCAN, TTC38, HAPLN1, IFIT3, CLASP1, M6PR, AKR1C2, GM2A, MYLK, G6PD, NDUFA6, TM7SF2, RTN4, P4HB, GIMAP1, STK38L, PDE1C, TJP1, SLC25A3, CYGB, MYH7, COL14A1, EFEMP1, FKBP1A, IDE, MSN, LAP3, GMFB, HIBCH, FHL1, RAP1GDS1, RBP4, SLC16A1, CYB5A, DHRS7, MYO1C, PVR, SOD3, NQO1, PTER, ATP1A1, GNAO1, STK39, MFGE8, EIF4A1, MRPL3, PPM1F, TBCA, ADH5, COPB1, SCCPDH, PDIA3, BCKDHB, FAH, SIAE, ARL8A, NAP1L4, GLRX, HK1, EIF4G1, FABP4, ATP2A2, ABCB7, TECR, EIF2S2, C1QB, SERPINA3, TIMM8A, CYB5B, RAB6A, PRDX4, ARPC1B, AKR1C1, NDUFB9, NUDT4, HSPA5, NCEH1, UFL1, TPT1, PERM1, ENG, LETM1, MAVS, ERP44, TALDO1, APOD, MRPS35, EFHD1, PROS1, CRYL1, NUCB2, CPPED1, LAMB1, CD47, CYRIB, RAB10, DPYSL3, GPHN, DDRGK1, BCS1L, REEP5, SNX3, LMCD1, ERP29, ASS1, SNAP23, MAP2K1, RCN1, RHOQ, QARS1, PFKM, LGMN, ANKS1A, MRPS34, SNRPE, RAD23B, RANBP3, NDUFAF2, LRP1, HSP90AA1, PPTC7, VASP, ITIH4, COXFA4, HNRNPH3, MGST1, DARS1, CHST9, SCAMP1, HMGB1, ME3, SLC25A24, CFH, BGN, MACROD1, SMTN, ACAD9, HIBADH, MLYCD, SAMHD1, L2HGDH, SERPING1, NPTN, LGALS3, LSM8, CA2, PSMA1, SMYD1, EPRS1, SVIL, DCPH1, TMED10, FBLN5, SYNM, LYRM7, PSMA6, ARPC3, MYL9, CBR4, METAP2, PIN1, PLIN5, GOT1, SAA1, NAMPT, SARS1, BZW2, FABP5, MCAM, ENO1, BAG2, MYDGF, C6orf136, ANP32A, CAB39, SYNPO, KGD4, MRPS6, ASMTL, SLC27A6, SYNE2, RETSAT, PAWR, FUNDC2, SRPRB, PPP1R12C, OPLAH, TXNRD1, CISD2, PIR, ALDH4A1, PGD, NAGK, NSUN2, UGP2, PPIL1, ALDH5A1, PYGM, ACTC1, NUBPL, LMNA, DDAH1, TGFBI, PGM5, CORO1C, NMT1, OXSR1, DNAJC5, SETDB1, ANXA4, LIMK2, SUCLA2, ME2, SGCE, CTSL, PHYKPL, ECSIT, ANXA3, BCKDHA, RPA3, LMAN2, OGDH, UCHL3, TSLIG3B, NID1, SEC31A, ATP1B1, DES, VPS37A, ACSL3, LTBP2, PSMC4, CAPN2, PRELP, IQGAP1, KAZN, STAT3, AKR1C3, MAP1LC3A, PDK4, SH3RF2, EHD4, EHD3, BLVRB, ERAP1, SURF4, ACACB, PRKCSH, PGAM5, TSPAN14, SORBS1, HMOX2, ADD1, MPI, TIMM44, VPS13C, BPHL, COL1A1, PRPS1, COPG1, LCLAT1, RDX, PNKD, HLA-DRB1, TMEM11, SLIRP, DDX3Y, ACTN4, GSR, TMEM43, SERPINF1, HNRNPA0, HNRNPLL, CAST, AMT, PLXDC2, GNB4, SEC23A, MYH11, SND1, EPDR1, CYBRD1, MAOA, ELANE, PRKACA, GPT, MAP4, GRB2, JUP, RARS1, RFTN1, GSN, TMX1, SF1, GBP2, C1QC, EIF3B, NSFL1C, CIRBP, BCAM, GGT5, NES, ACTR3, COQ10A, KANK2, GATM, C3, EXOC7, FBN1, HEXB, COQ3, ATP1A2, PPIB, SEC13, SRM, UBA6, TIMM21, USO1, CP, PTGR1, AZGP1, TPM4, EEA1, UFM1, PACS1, PPM1K, PKIG, PPP1R13L, PALLD, SH3KBP1, LAMP1, FKBP5, HNRNPC, COL18A1, LAMA2, ACTN1, MMP24, RAC1, RSU1, CYC1, ETFDH, MFAP4, ERGIC1, INPP4B, SERPIND1, NDUFAB1, ATP1A3, CCT3, NDRG4, IGF2R, PGAM1, ESD, NENF, C1S, COX20, GALM, CTSB, PML, ALDH1L1, VTN, EHD1, VCL, NT5C2, PRDX6, VAT1L, COX5A, TGM2, PTGR3, STAM, AHCY, C1R, AHNAK, COPS8, AP2A1, DHTKD1, KMT2A, UQCR11, APOB, MDH1, RRAS2, ITGA1, THBS4, MYOF, HPRT1, COPB2, NHERF2, PDLIM1, GLS, NDRG2, COTL1, PFDN1, HLA-C, TF, DHX9, HNRNPH1, IMMT, CFD, PLIN2, CLTB, DCN, COX17, VAMP3, MTPN, PRKAA1, FXYD1, LDHB, DHODH, LMAN1, VSIG4, KATNAL2, CAV1, TMED2, PAICS, RER1, EML1, PREP, AKR1A1, SAR1B, ACSS1, TRIP10, SH3GLB2, KPNA3, CLTA, CA3, CD59, PSMC1, PSMA3, AEBP1, GPX3, CKMT2, GNG7, RAB12, LCP1, WARS2, EPS15L1, DARS2, POSTN, SCAMP3, COPS4, ADSS1, SYNE1, SUN2, SLC25A13, VIM, ITGA5, ACSS3, ARHGEF7, CA1, TMT1A, SYNPO2L, APOBEC2, IPO7, CD163, CNN3, CD109, NPEPPS, SFPQ, MYO1D, TES, TOM1L2, SERBP1, AP2S1, BCL2L13, ACSF2, ITIH2, PCCB, COPE, SGCB, LUM, CRK, CCT8, DDAH2, ARHGAP1, ATL3, TUBA1A, XPNPEP1, MRPS25, B2M, HSDL2, HSPH1, ACSL1, RTN4IP1, AGFG1, APOE, TPM2, LAMC1, TMEM65, TPM3, TINAGL1, RUVBL1, SERPINF2, SPTAN1, USP9X, CCAR2, RPN1

Column: NIHMS1878882-supplement-3.xlsx-Sheet1-Supplemental_Table_10_Combined_druggable_target_list_not_cell_type_specific_related_to_Figure_6; NIHMS1878882-supplement-3.xlsx-Sheet1-Unnamed_1
Caption: downregulated in all 3 cardiomyopathies, and 52 that were upregulated in all 3 cardiomyopathies (**Table S10**)
Genes (173): ADAMTS12, ANPEP, FLRT2, LILRA6, PDE4B, HLA-DPB1, F8, NID1, ABCC1, GSR, MMP16, PCSK2, TIMP3, DHRS3, TINAGL1, ABCC4, CTSL, TLR2, ALOX15B, ESR2, MAP2K6, ALDH1L1, LAMB1, ANXA2, CYP7B1, CD28, SERPING1, PPARG, KCNE1, KCNS3, COL21A1, CYP2J2, TNFSF8, IL15RA, BCL2, RYR3, TCN2, OVCH1, CFD, AZGP1, CD44, ADAMTSL1, ENC1, CNTN4, SPARCL1, ACVRL1, GRK5, FGF10, TXNRD1, TRPC6, ADAMTS4, GPR173, ADAMTS9, COL14A1, VCAN, LAMA4, ANGPTL1, CPM, AZIN2, PKM, VEGFD, ADAMTS2, MERTK, CD8A, NGF, EDN1, SEMA4B, PEBP4, C5AR1, MATN2, PCSK6, SLC6A1, CTSC, NNMT, CD59, PRKCH, ACE2, KCNMA1, IL12RB2, IRAK3, NTM, BMX, S100A9, ECE1, EDNRB, ADAMTS5, CMKLR1, SLC1A1, PTK2B, EGLN3, QSOX1, FKBP5, MAMDC2, ENPP1, ENPP2, FCN3, CHST7, TSHR, SV2B, SULF1, SULT1B1, PI15, PLA2G5, COL12A1, GGT5, ADAMTS6, HYAL2, CD163, CD200R1, IL18R1, ADH1B, PRELP, ELANE, NRK, CYP4Z1, ALOX5, IL1R2, CACNA2D3, CD109, TGFBR3, GRIN2A, ATP1A1, BLM, PCSK5, TG, SERPINA3, ADAMTS15, CSF1, CPXM2, SGK1, AOX1, EPHB1, CCL2, COL23A1, NECTIN1, ADAMTSL4, SMOC2, ABCG2, NTN4, IMPA2, CD38, POR, KCNB1, SPOCK1, MYH6, EDA, PIK3IP1, VSIG4, MAP3K6, COL24A1, MAOA, CCN5, CD83, LGMN, MMRN1, SRPX2, ELN, PDE4C, PLA2G2A, GRID2, ADGRG1, SIGLEC9, ITGA11, PROM1, ITIH5, SLCO4A1, CPAMD8, TPO, PGD, CYP4B1, C1R, CRLF1, PLIN2

Column: NIHMS1878882-supplement-7.xlsx-Sheet1-Supplemental_Table_2_Global_marker_genes_related_to_Figure_1
Caption: the expression of canonical marker genes and the enrichment of gene ontology-based biological processes (**Tables S2**)
Genes (1694): ZFPM2, IL1RAP, NBEAL1, AREG, MAP4K3, CCNYL1, STRN, CCN1, CDC42BPA, RIMS1, SLCO2B1, CHL1, SH3RF2, BMP2K, CLEC2D, PRKCD, MARK1, RNF207, THBS4, A2M, HSD17B6, ECHDC1, TPM1, TMEM71, TNFSF14, PKIA, PHACTR1, SREBF1, B4GALNT3, MINDY2, GALNT18, MT-ND2, MEDAG, DDX60L, DLC1, MGST3, CENPF, MERTK, ZNF608, RASGEF1C, JOSD1, SLC2A9, TTC39C, SH3D19, MYH11, CCDC80, VIPR2, LATS2, TENM4, MARCHF3, EFNB2, VCL, GPD1L, EZH2, CBLB, FYN, EZR, PBX1, ADGRL2, PDE4B, NT5DC1, APMAP, FRMD5, DEPDC1B, SLIT3, NHLRC2, CSDC2, PRR5, RPL3L, CNTNAP3B, BICDL1, PRICKLE2, ATXN7, IQGAP2, MPC1, HMGB2, GATA6, GUCY1A2, SLC38A6, ITPK1, ZNF208, SOX5, TMEM164, SDK1, KLHL7, TBC1D1, PTPRK, DST, CACNA1C, CLSTN2, ENTREP1, MGAT4C, YAP1, LRRC1, INPP5D, PCED1B, VIM, ALPK2, VPS8, BRIP1, MAP1B, MYH6, APOL6, EPB41L3, NDUFS1, NCEH1, CPNE4, KIF18B, PECAM1, IL7R, PPA1, PXDNL, CIP2A, FGD5, APBB1IP, ABLIM3, ETV1, BZW2, WT1, TFPI, PDE3A, ALDH1L1, VWF, AHI1, DAPK1, UPK1B, DISC1, TPD52L1, VCAN, FADS3, GPM6A, RRAS2, LMCD1, MAML3, RYR2, BCL2, OGA, HIF3A, RASSF8, AOPEP, SLPI, LIPE, BSG, VSIG4, ZBTB7C, MAST4, CD59, CAPS2, NMD3, SEMA3D, FER, HCN1, TRHDE, FAM153A, STAT5A, IQSEC1, DENND5B, NDRG4, LMNA, ADCY5, PSMA1, PLD1, SPARC, TDRD3, PLCB4, EBF1, NUDT4, BICC1, BMPR1B, ELMOD3, NRXN1, RABGAP1L, STON2, CHP1, ARHGAP31, SLC7A8, MT-CYB, ADGRF5, ARHGAP44, ADHFE1, COL4A3, TECRL, EMILIN2, ABCA10, DHX32, NBEA, OSMR, MYRIP, MYLK3, IKZF1, CDH19, SLC25A36, ZNF827, CENPP, LRRC2, ABLIM1, YBX3, ANK2, NTN4, GFPT1, CACNA2D1, FHL2, MYO5B, SOX6, CDC14A, GREB1L, MLXIPL, ADAMTSL1, LGR4, ID4, RBPMS, MPP3, NWD2, IRAK1BP1, LARP4, FHIP1A, ERRFI1, ADH1B, PCDH7, ADGRL3, NFYC, FOSB, TOP2A, ADAMTS15, LONRF2, ARL15, LSAMP, NNT, PRC1, SGPP2, ANO5, RNF144B, SMYD1, MAGED1, POR, VWC2, VGLL3, GYS1, CAMK2D, COL6A1, GARNL3, ZNF680, BANK1, EML4, ABHD3, NALCN, PARP4, RGL1, EFNA5, DOCK5, ITPR1, SLC35F1, CD96, PLN, AQP1, ZFAND5, DPP6, BMP6, MANBA, BACH2, STX3, MUC16, MLIP, NTM, GXYLT2, TBC1D14, CAST, MYOM1, KCNMA1, RALGPS1, SPOCK1, PDZD2, TRDN, CYYR1, PRDX6, MRAS, ANGPT1, ABCA8, RNF150, BNC2, TMEM38B, TENM2, MKI67, CAMK2B, SYNE2, SLCO2A1, LRRC39, CFB, HCLS1, RESF1, MAGI2, USP53, C1R, FHIT, CADPS, ST3GAL6, NIBAN1, RCL1, ZNF521, TNFAIP8, SAT1, PROX1, NAV1, CLEC7A, PYGB, ACER3, AP1S3, CHST15, TMEM117, COL5A1, MTFR1, MFN2, PNPLA3, ESRRG, CCND3, RCOR3, KIF14, SEMA5A, SEMA3A, FGF1, C7, HADH, CPEB3, ITLN1, NEGR1, AGBL4, PAG1, HS6ST3, FOSL2, SCN5A, MET, CLIP4, PALM2AKAP2, PPP1R9A, ANKRD1, PDE1A, MROH1, CCSER1, MAOA, LAMA3, CSAD, FHOD3, ST8SIA6, HSD17B4, TOX, ACO2, CXADR, TRPC1, CACHD1, C1orf21, CRY2, OSBPL3, NFIX, PALMD, CENPK, SMC4, NCKAP1L, DGAT2, HECW2, MAPRE2, EPB41L2, FBXO40, PPP2R1B, TNFRSF19, DCUN1D2, SYT4, MSLN, PTGIS, HPSE2, TNIP1, SLC11A1, PPFIBP1, TJP2, NLGN1, TBX1, ESR1, MAP3K8, ADIPOQ, FAM107A, PLIN1, SLC24A3, PDE1C, GPI, SRGAP3, ATP1A3, FASN, TBX5, OGDH, CTTNBP2, SKAP1, PCBD2, MAP3K20, PPARA, CKAP5, LAMC1, SIPA1L1, TSPAN5, CR1, TACC2, ANXA6, SLC7A6OS, GFOD1, EYA2, OXCT1, CRLS1, MT-CO2, SPRED1, PRKG1, MCCC1, SHANK2, PCSK5, KCNT2, RAI14, BUB1B, C2CD2, SCD, ARHGAP15, TNFRSF8, MACROH2A2, GLRX, MYPN, COL4A4, GRB10, TMEM135, CDH2, COQ8A, NTRK3, FAM227B, NCKAP5, BCL2L13, ACSL1, ANTXR1, STRBP, KIF13B, AKAP12, PDK4, RRM2, CYSTM1, PRXL2A, CABLES1, CDH13, ABHD2, FGF12, FAM20C, FABP3, ARHGEF26, ARHGAP42, DYSF, ST6GALNAC5, ADGRD1, RTN4, NID1, DGLUCY, NAMPT, TGM1, KIAA1671, ARHGAP32, CASZ1, WDFY4, GATA4, PTDSS1, KRT19, NAF1, ARHGAP6, REEP1, RFTN1, EXOG, NCAM2, STAB1, CD163, FRYL, DOCK9, C21orf58, NKAIN3, DRC8, MFSD11, FCGRT, ERG, DOCK2, MFSD1, ASAP2, DOCK10, EGR1, CIT, RNF152, ADAM12, ABHD5, LTBP2, FOCAD, HP, BARD1, ITGA9, EPHB6, CNOT12, TMEM120B, GBE1, ZNRF1, LMOD1, LYPLAL1, TMSB4X, GSN, ELN, SRGAP2C, UBASH3B, ACOT11, SLC16A10, HAS1, ANO2, TEAD1, PPP1R3A, SPC25, PLSCR4, FLRT2, LPL, MYH10, ITGA4, ALOX15, NRAP, AIG1, WDR49, ARSB, TNNT2, PSME4, THRB, MREG, MICU3, IL16, POSTN, HIVEP3, RAMP1, CA12, PRR16, WWC1, IL1RAPL1, EGFR, COL3A1, USP28, SERPING1, ABCA5, CHKA, PEX5L, HPGDS, WNK2, GRIP1, CNKSR3, MYO1B, ABHD18, THSD7A, DCP1B, PTEN, LRP1, SLMAP, STEAP4, HNMT, CLDN15, PDGFRB, SLC27A6, SLC16A7, QKI, ATP10B, KIRREL3, VAPA, MDH1, AGL, CLCN3, ST3GAL1, MYOM3, CDC42SE2, GRIK2, KIF15, MECOM, TXLNB, B3GLCT, DDR2, GLUL, AR, SAMSN1, CEMIP2, FSD2, SORCS1, KCNN2, CCDC3, SGCD, CPEB4, PPP1R13B, IL18R1, AFG3L2, RBL1, TRARG1, NRG3, ITGA1, ZNF91, RNF130, F3, SH2D4A, ZNF106, DMD, MSI2, SULF1, LPP, NEK7, CFD, MTARC1, AP2A2, TCF7L2, ARHGAP18, CA3, BNIP3L, ATP1B1, ECT2, INPP4B, FBN1, IGSF21, PTPRS, TMEM178B, PLIN5, CEP128, SAMTOR, CHRM3, STK4, APP, COL15A1, LAPTM4B, MYH14, ROCK2, PRKD1, CLMN, CPED1, DENND2A, CYRIB, SLC5A1, XPR1, SVEP1, PPP1R16B, ANXA1, SPTB, ZC3HAV1, CAB39L, TIAM1, HSPA12A, PDGFC, NALF1, PDE8B, TRABD2B, PTPRQ, APBB2, MT-CO1, GUCY1A1, CASQ2, CALM2, PLTP, CATSPERB, NFASC, CTDSPL, KIF4A, F8, AFDN, PLXNA2, DCLK1, KALRN, RHOQ, EPM2A, CEACAM1, NTN1, SHROOM3, KCNIP1, DPY19L2, DCN, TMEFF2, RHOBTB3, SPARCL1, DMXL2, SLC8A1, HACD2, GJA1, CPVL, MROH7, SYTL3, MME, NRXN3, CORIN, PLEKHA5, GCNT2, IL18, APCDD1, GSE1, PITPNC1, CCDC141, AGFG1, LRRK2, PCDH9, KLHL24, ZDHHC14, CEP152, ADGRB3, MT-ND1, DSE, PPM1K, PEBP4, NOS1AP, CYB5A, MYOZ2, ST8SIA4, SLC12A2, PLPP7, ATF3, PRKCQ, KCNMB4, ATAD1, CD163L1, PDGFRA, ANO6, CADM1, CALD1, FGF13, TMEM168, TIMP3, EYA4, SRPX2, RALYL, PODXL, RBM24, ABI3BP, DECR1, LNX1, STAT3, FYB2, ASTN2, COL8A1, TOM1L2, P4HA1, SLC20A2, ODAD2, ROR1, RBMS3, ADAMTSL3, KLHL4, PATJ, WIPF1, AKAP13, MTSS1, SGCG, KYNU, SPTLC2, ALCAM, FRY, ATRNL1, FBXL13, PLCL2, ABCA9, VWA8, NDRG3, SLC9A9, RASA3, DSP, CKM, PARM1, TFDP2, SLC25A12, SLC39A8, TBC1D4, POLQ, MEIS1, SNTA1, SYTL2, NDUFS4, DSTN, FOXP2, SHROOM4, ASPH, TCF4, MAST2, C2CD5, ANK3, MID1, SYNPO, RASSF4, PLIN4, DTWD2, XYLT1, SMOC2, MARCHF1, PBX3, PTK2B, F13A1, PECR, ACSS3, NTRK2, NCAM1, SPECC1, PIK3R5, NRIP1, STK39, NNMT, TBX18, THEMIS, RGS3, CCDC18, LAMB1, AOAH, EPHA4, NEDD9, ME1, BRCA1, THSD4, ENPEP, SAMD12, KANK1, TPO, ARHGAP22, CFAP61, CTSS, PDZRN4, FRMD6, RTN3, KCNQ1, MYO1F, SEMA6A, RGS6, GDPD5, ACVR1C, FASTKD1, CCNL1, COBL, NCAPD2, LMOD2, VKORC1L1, DOCK3, IRAK3, FRMD4B, FCGR2A, STK33, SRGAP2B, SRL, DAB1, PPP1R13L, IL13RA1, PKHD1L1, PPP2R5A, RBFOX1, SRGN, TXNIP, BCL11B, SLC22A23, SHISA9, GPAM, ACTA2, CADPS2, ATP2B1, MAMDC2, SKAP2, PALLD, DHDDS, G0S2, SYNE1, TSPAN3, ATAD2, ABLIM2, HADHB, PACRG, CD200, TET3, ECHDC2, SLC9C1, RASGRP3, PREX1, TMOD1, ABCA6, PTPN13, MELK, ADAMTS2, COL4A1, KAZN, DAPK2, DIAPH3, CADM2, HADHA, GNG7, TRIM63, LNPEP, COL6A2, FZD4, UBE2E2, KIF11, L3MBTL4, RNF24, CPA3, STXBP6, CLDN1, ST6GAL1, TENM3, GOT1, SLIT2, GPC6, LYVE1, HLA-E, PIK3R1, NHS, ST7, PTPRE, NRG2, USP13, ENTPD1, SLCO5A1, ANGPTL4, EPB41, UNC5C, FLI1, CD36, KIFAP3, DOCK11, SLC27A1, SLC16A12, GRK5, BCO2, ANKRD44, SHANK3, CDON, PTPRF, MRC1, PRKCB, PER1, IL1R1, PDGFD, PTPRB, SIK2, SLC38A11, PARD3B, GNG2, EYA1, GAS7, RARRES1, PIK3AP1, RAB31, ACOX1, VPS13A, HSDL2, PRMT9, ALPK3, PZP, COL4A5, CTNNA3, CMTM4, ST3GAL5, CHRM2, SYT1, ENAH, LDB2, FILIP1, NUAK1, BCL11A, HTRA1, OSBPL1A, DCLK2, ACACA, SMPD3, CKMT2, ACLY, DRC11, PDLIM3, FYB1, SDHA, CELF2, AP1B1, ASB18, GTF2IRD1, TGFBR3, LYN, GFPT2, FBXO32, MYH7B, TMTC1, MCTP1, PPARGC1A, MAPKAPK2, MAGI1, NDC80, EGFL7, EFEMP1, CACNB2, TC2N, HOOK2, IRS2, C19orf12, ATP13A3, SLC25A33, KIAA1217, SAMHD1, MGLL, ARHGEF10L, CIDEA, SDC2, SMAD1, ATP5F1C, SNX2, KCNE1, USH2A, WASF3, SGK2, EHBP1, ADCY6, E2F3, TRAK2, ITGAM, FAM111A, SLC7A6, RBM20, PRKAG2, AQP7, MVB12B, TRIM54, POPDC2, CRISPLD2, ENG, FRAS1, ANLN, SYNE3, PLPP1, MYOM2, SIRPB2, EBF2, TNNI3K, NPAS3, DIP2C, TMEM131L, PTPRT, CDC42EP4, KCND3, STARD7, ARHGAP20, PPP1R12B, ETFDH, PARD3, MS4A4E, ZNF331, HSPG2, SEMA3C, NEXN, LARGE1, TLR2, HACD1, ITGAV, HHATL, AOX1, COL5A2, SLC20A1, LRRFIP2, SEC14L1, ARNT2, EXOC6B, PDE3B, GABRE, NSD2, SLC41A1, CHST11, SMAP2, B4GALT1, ITK, PAM, TRIM55, SLC16A1, CIDEC, KIAA1549, PLOD2, RTN1, ACTN2, FBXL17, P2RY14, UPK3B, GAB3, GPD1, FBLN5, MCTP2, SORT1, ATP9A, FMN1, MS4A4A, NABP1, AGPAT2, WWTR1, TIPARP, CECR2, ZEB1, SNCA, ELMO1, BTNL9, MAP4, RAPGEF4, ENOX1, CTSB, GALNT17, RETREG1, ACYP2, ZBTB46, BTRC, XIRP2, NAALADL2, NEK11, RIPOR2, STEAP2, PIP5K1B, TNS1, STRADB, EMP1, ADGRE5, IL1RAPL2, TFRC, CMTM8, SPATA6, HEG1, KIRREL1, MGP, RAB28, ANKS1B, TMEM65, MTMR7, LMO7, CFH, CSRP3, MLYCD, ZBTB43, ADAMTS12, PYGL, PPP2R5C, RUNX1, GRAMD1B, IL17RA, SLC1A3, SRGAP2, RCAN2, NIPSNAP2, MYH7, TRPM7, ARHGAP5, NGF, KIF20B, BCHE, PRKCA, CDIN1, ARHGAP10, MTX2, SAMD3, MAP2K1, LIMS1, METTL25, TNNT1, FHL1, AMMECR1, FIGN, PTPRZ1, MEGF9, ZNF710, TACC1, SMIM8, OBSCN, TRIQK, CLIC4, NFKBIZ, DYNC1I1, HMCN1, CAP2, SMAD7, TGFBI, SLC18A2, KLHL3, FRMD3, LCP1, KCNIP2, MRPS25, PXDN, PTPRM, SLC25A16, VEGFA, CARD11, CDK14, RETSAT, ADAP2, DKK3, VAV3, PLCXD3, KCTD8, LDLRAD3, CALCRL, ACSL4, PIEZO2, COX10, AIFM2, TM4SF1, AASS, KRT18, ANXA3, MMS22L, BMP5, SETBP1, FAM107B, ELK3, LDB3, ADRA1A, ITIH5, H6PD, JPH2, EPB41L4A, FBN2, PKP2, AFG1L, CNTFR, ITGA8, LCLAT1, FGF14, CRIM1, GMDS, SNTG2, SNRPN, FN1, LTBP1, BLM, NOTCH3, ARHGAP29, TTN, SMPX, RASAL2, MS4A6A, ATP8B4, SEMA4B, TPRG1, PCOLCE2, CRADD, PTGER3, ADGRL4, ZNF117, ZNF462, RAPGEF5, IGF2BP2, NLGN4X, ACACB, ATP8A1, ZCCHC2, GHR, RBM47, FRMPD4, MT-ND4, PIK3R3, TRPS1, EPB41L1, SORBS1, LPAR1, ABCA1, RFX8, GRAPL, PRKCI, ASAH1, UQCRH, BMPR1A, MEST, PIP4K2A, RHOH, EGFLAM, BTD, ERBB4, RAPGEF1, DIPK1A, GLI3, RAMP3, LRRK1, C1QB, ZFHX4, LBH, DTNA, ARHGAP28, PPARGC1B, PLCE1, FLT4, C6, PRDM16, DAAM2, NR4A2, ACSM3, TTLL7, LRIG1, FGF9, TMEM132C, TLL1, FRMD4A, AKAP6, TMEM182, RBPJ, PIK3CD, TBCD, COL4A2, COL23A1, SAMD4A, RALGAPA2, MYO18B, TOGARAM2, MYL3, MYBPC3, PPARG, GRK3, SGO2, TMPO, NRCAM, RCAN1, GMPR, C8orf34, MAN1A1, ADIPOR2, PRKAA2, ACSF2, AAK1, NR6A1, PDXK, LIN54, PTPRJ, PPP1R1C, RIN3, PLEKHH2, KIT, SLK, CALB2, WIPI1, DLGAP2, GPM6B, TMEM116, PAPPA, SPON1, ZNF44, MYO18A, CARMIL1, MPP7, DENND1B, CD44, SEL1L3, EPGN, DLG2, NCAPG2, GAS2L3, IGF1, SOBP, SOD2, NCOA3, TSEN2, PLEKHG1, TBXAS1, MOGAT1, ABCB1, SPHKAP, PC, ZNF780B, MGST1, MITF, PPP1R14C, DES, GNAI1, SLC38A2, SLC19A3, CNOT6L, KAT6B, SPTBN1, TACC3, ADAMTS3, MIS18BP1, SHTN1, TNFRSF21, LIMA1, PDHX, CD55, CYBB, APOD, TSPAN18, EMC10, FLNB, SYK, ATP1A2, PRKN, ZNF536, MT-ATP6, GLI2, TMEM132B, TSHZ2, CDK17, CHPT1, TENT5A, XKR4, SLC22A3, PMEPA1, MCF2L, ACO1, SH3RF1, C1S, CENPE, KNL1, ALOX5, PLXDC2, PID1, DIPK2B, COL5A3, APOLD1, ROBO1, RILPL1, MAPK10, GABRB1, TPX2, FSTL1, YWHAG, LDLR, PFKFB1, GAS2, ITGA6, NOX4, CBR4, NEBL, DGKG, ASB15, IQCJ-SCHIP1, SBNO2, EMB, HCK, NSFL1C, RASGRF2, C3, TNIK, MAOB, EDNRA, BLCAP, CPA4, SIPA1L2, SEPTIN11, CCDC102B, MTUS1, SMAD6, SYNDIG1, RARB, STARD13, SCN7A, ADGRA3, CDHR3, HOMER1, MLF1, NRP2, DOCK8, RGS5, PGM5, SLC8A3, ARID5B, NCAPG, KCNMB2, ARHGAP24, PARP8, HK2, NXN, ROR2, FANCI, GRIP2, CFAP69, ENTREP2, EPS8, GOLM1, SLC4A4, ZEB2, HYDIN, SLC4A3, SLC2A3, NDUFA10, DOCK4, PLA2G5, PGD, CDC14B, WDPCP, CD86, DPF3, UQCRC2, VAV1, ACSS2, CRPPA, GULP1, EPB41L5, ITGB8, ARIH2, KLHL31, NAV3, TKT, BCR, MARCO, SNX24, PPM1L, NPAS2, AGMO, TFEC, TANC1, LIMCH1, TIMP1, DHRS3, PARVA, PALD1, SHISA6, TMEM258, FLT1, ANXA5, CPNE5, RELN, HDAC9, PRKAR2B, PLEKHA7, PNPLA2, GTSE1, MACROD1, PDE4DIP, COLEC12, NEK10, MINDY4, CSDE1, BCKDHB, PTPN3, CLIC5, SLFN12L, CERS6, RHOJ, PLAAT3, ARHGAP11B, SESN1, SLC39A14, CDKL5, CACNA2D3, PDLIM5, NUSAP1, TCP11L2, MYO5A, SYNPO2, CCDC85A, SMYD2, FOXO1, GPAT3, SLA, TLE1, CPE, PLCL1, GAREM1, CBLN2, PSD3, CD9, COL1A2, GABRB2, CFTR, TPK1, STAT4, ABCC5, BNC1, RALGPS2, UBE2H, ASPM, RAP1GAP2, ATP2A2, CLMP, ADPRHL1, KIF21A, IGFBP7, GRIN2A, MACROD2, RHPN2, GYG2, SLC25A4, UAP1, TBX20, FAM110B, PHC2, BCAT1, FOS, PHLDB2, LCP2, ANKRD2, ADAM23, ELL2, FBXL2, MAN1C1, CTIF, ST6GALNAC3, CHCHD3, MSRB3, MEIS2, MDFIC, PLCB1, PCLO, MAPK4, IRAG1, LRP2, KBTBD12, IL7, ADAMTS9, MYRF, KNTC1, PPP2R3A, NPL, DACH1, RNF149, CYRIA, SPACA6, LPIN1, PTPRC, LHFPL6, GAB1, RIPOR3, EEPD1, BRCA2, RERG, STK10, SVIL, EPAS1, NR4A3, BRINP2, KANK4, MSR1, PRKCH, PREX2, MMRN1, CDH4, PDZRN3, ABCC9, GLIS3, CYP2J2, ATP10A, NOSTRIN, TLN2, CPM, FRK, PDE7A, SULF2, ITSN1, NFIL3, TNNI3, CMYA5, RIN2, LVRN, SLC7A2, SLC38A1, PFKFB3, ASTN1, MICAL3, RORA, CTNND2, CDH11, NEO1, STK17B, TPM2, TEK, TNS3, CHST9, LRRTM3, ABTB2, PTPRG, PHLDB1, CD247, CAV2, HMGN3, COL6A3, ACTN1, PLXNA4, GPT2, MCAM, NTNG1, ICA1, UGP2, FABP4, PPTC7, CAT, KLHL29, CAMK4, STOX2, PGM1, EMCN, ETS1, LAMA4, SORBS2, TWIST2, BCL6, SELENOP, MTUS2, TNXB, CS, NOTCH4, CFI, AK4, TRPM3, B2M, ELOVL5, MYOCD, CCDC88A, TEC, HSPB7, ZFHX3, EPHA3, NEDD4L, PRG4, ITGA7, PLA2G2A
